Paper: PMC12696212
Gene lists read by software from the paper's tables and supplementary files (Rummagene). Names were converted to human gene symbols, whatever the organism studied; row order is not kept.

Column: 40643_2025_Article_973.nxml-Table_2-TLC_fractions_500_μg_disc
Genes (8): F5, F2, ATP5PF, F7, F11, F3, F8, F9
